Paper: PMC11220276
Source: Rummagene, which extracts columns of genes from supplementary tables. Genes are given as human symbols even where the study used another organism, and not in the table's order.

Column: fmed-11-1406149.nxml-Table_2-Target
Genes (7): AKT1, BCL2, STAT3, EGFR, TNF, ESR1, PTGS2
